Paper: PMC10995361
Gene lists read by software from the paper's tables and supplementary files (Rummagene). Names were converted to human gene symbols, whatever the organism studied; row order is not kept.

Column: Datasheet1.docx-0-Gene
Genes (15): BMP2, LRP5, WNT5B, LDLR, SREBF1, CD68, WNT3A, OLR1, RAB18, ABCA1, TPM1, WNT5A, LRP6, GAPDH, SREBF2
